Paper: PMC9268608
Source: Rummagene, which extracts columns of genes from supplementary tables. Genes are given as human symbols even where the study used another organism, and not in the table's order.

Column: molecules-27-04194.nxml--Target_Name
Genes (32): SMAD3 AR AKR1B1 TGFBR1 JAK2 CDK1 CDK2 CDK4 MAP2K1 CSF1R PLK1 MAP2K2 TGFBR2 JAK3 XIAP PRRT2 JAK1 STAT3 MKNK2 EGFR PAK6 STAT1 PIM1 MT-CO2 MAPK3 FLT3 ALPP AKT1 RAF1 IL6R MAPK1 RAC1
